Paper: PMC11543820
Source: Rummagene, which extracts columns of genes from supplementary tables. Genes are given as human symbols even where the study used another organism, and not in the table's order.

Column: 41698_2024_749_MOESM1_ESM.pdf-0-Unnamed_5
Genes (10): LUM, PLP1, POSTN, COL6A3, COL6A2, LSAMP, PDGFRA, EDNRB, FBLN1, APOD

Column: 41698_2024_749_MOESM1_ESM.pdf-1-RNASE1IGFBP5
Genes (7): BHLHE41, MKI67, RRM2, TSC22D1, UBE2C, HMGB2, CCND1

Column: 41698_2024_749_MOESM1_ESM.pdf-6-LSAMP
Genes (13): PDGFRA, COL6A3, LUM, GZMK, TYR, LTB, TYMS, COL6A2, COL5A2, POSTN, COL6A1, KLRB1, EDNRB
